Gene lists read by software from the paper's tables and supplementary files (Rummagene). Names were converted to human gene symbols, whatever the organism studied; row order is not kept.

Genes (79): TSC22D3, E2F2, POLA1, NEIL3, NCAPD3, ATAD2, GADD45A, CHAF1A, CDT1, DSCC1, ABCA1, MCM4, CDCA5, MYLIP, ACSL3, BRCA1, BLM, GINS2, MASTL, RFC3, HELLS, BARD1, TRIB3, FBXO5, CDC45, SPC24, SPC25, STMN1, CCNE2, POLQ, POLA2, POLE2, ANXA3, FEN1, IFRD1, CDC25A, DDIT3, PCLAF, TRIP13, UBE2T, H4C3, ADM2, LIG1, UHRF1, TYMS, SUV39H1, TGIF1, VRK1, CENPM, PCNA, AARS1, ATF3, RFC2, RFC5, UBR7, MCM6, ATF4, STC1, FIRRM, MCM10, SKP2, NUPR1, GINS4, ZWINT, ASNS, GINS3, NASP, ASF1B, ABCG1, PHGDH, DUT, KNTC1, EXO1, MCM2, CENPK, RMI1, MCM5, BRI3BP, TSC22D1
Column: bcr3443-S3.XLSX-Sheet1-Common_LXR_ligand-responsive_genes_in_all_four_cell_lines
Caption: Out of the 2,800 LXR ligand-responsive genes identified in our microarray study, 8**3**  Additional file 3Common LXR ligand-responsive genes in all four cell lines. Fold-changes and P-values for common liver × receptor (LXR) ligand-responsive genes in MCF-7, T47D, SK-BR-3, and MDA-MB-231 cell lines  Click here for file

Genes (16): SUV39H1, FBXO5, LIG1, NASP, POLE2, CDT1, ADAT2, MCM2, CDC25A, MCM6, STMN1, E2F2, PCNA, POLA2, MCM4, PCLAF
Column: bcr3443-S1.XLSX-Sheet1-Primers_used_for_qPCR
Caption: CA, USA in the 7500 fast real-time PCR system (Applied Biosystems). Primers (Additional file **1**)  Additional file 1Primer sequences used for qPCR and ChIP analyses. Forward and reverse primer sequences of genes used in quantitative (q)PCR and chromatin immunoprecipitation (ChIP) confirmations  Click here for file

Paper: PMC4053202
